Paper: PMC6401332
Gene lists read by software from the paper's tables and supplementary files (Rummagene). Names were converted to human gene symbols, whatever the organism studied; row order is not kept.

Column: v1.xml-Table_1-Gene
Genes (48): AGK BFSP1 BFSP2 CHMP4B COL4A1 COL4A2 CRYAA CRYBA1 CRYBA2 CRYBA4 CRYBB1 CRYBB2 CRYBB3 CRYGB CRYGC CRYGD CRYGS CTDP1 CYP27A1 EPHA2 EYA1 FOXE3 FTL FYCO1 GALK1 GJA3 GJA8 HSF4 LEMD2 LIM2 LONP1 LSS MIP NF2 NHS PAX6 PEX11B PEX7 PITX3 RRAGA SIL1 SIPA1L3 SLC16A12 SLC40A1 TRPM3 UNC45B VIM WFS1
